Paper: PMC6218627
Gene lists read by software from the paper's tables and supplementary files (Rummagene). Names were converted to human gene symbols, whatever the organism studied; row order is not kept.

Column: fimmu-09-02533.nxml--UP_gene
Caption: NK cell biology at the transcriptional level, for cells primed with a combination of IL-**1**  Differentially-expressed genes on NK cells in response to ADOCYP1B1-AS1MMP25-AS1PAQR4INTS8LDHATYMSOSPCGF2OIP5-AS1PHF10ENAMGCFC2ZNF740PKMYT1ENOSF1SEPT2
Genes (13): NFKB1 GZMB MT-ND4 LAG3 BRAT1 NFKBIA BCL9L IFNG OR2I1 BLM IL2RA IRF4 PARP10

Column: fimmu-09-02533.nxml--DOWN_gene
Genes (10): PHF10 ENOSF1 GCFC2 PAQR4 ENAM LDHA INTS8 PKMYT1 ZNF740 PCGF2
